Gene lists read by software from the paper's tables and supplementary files (Rummagene). Names were converted to human gene symbols, whatever the organism studied; row order is not kept.

Genes (1986): C10orf67, ACSM5, TSPO, BCLAF3, LYPLA1, CTSK, NADK2, AIFM3, DIP2A, NCBP1, AKAP10, PMAIP1, MCCD1, AIP, HEBP1, MAPK10, COXFA4L3, PRODH2, GRHPR, ATP5MK, GLYATL2, FUNDC2, SETD9, BCL2A1, RIGI, MAFF, FOXK2, ADAM28, YME1L1, SIRT3, MRPL41, SLC25A51, ETFDH, CMC4, NDUFAF3, HKDC1, AASS, ATP5PD, XPC, ACLY, MAP2K1, PCK2, JUN, ATP5F1A, CLPP, PRDX5, SREBF1, SPTLC2, SLC25A25, RPIA, ENOSF1, CPT1C, P2RY12, SLC39A8, ATXN3, SLC25A12, TOMM34, PGR, HSD17B8, GCDH, MRPL12, PCF11, NDUFS4, MTRFR, ALDH7A1, URI1, PIN4, CCR7, IDH3A, CYP2D7, NT5M, ALOX12, NOS3, MRPS25, MRPL54, FBXL4, MTHFD1L, SLC8B1, CYP11B2, RIDA, ANXA1, ROMO1, SHMT2, GLYATL1, USP48, PUS10, OPA3, DHRS2, ARID4B, IAPP, HEMK1, PRODH, KGD4, ME1, WWOX, ATP5ME, PCTP, SLC2A1, DLAT, RTN4IP1, VRK2, NDRG4, DHX32, TRIT1, SRC, HSPA4, ABCB10, SPHK2, GCK, SORD, HSPA1L, GSK3A, OXNAD1, MYOM2, PLA2G4F, ZBED3, LYPLAL1, PCCA, TRMT61B, DDAH2, HJURP, ACADS, COX7C, EP300, BRD8, UQCC4, WIPI2, TLR7, WASF1, ACADVL, UCP2, VPS11, MMAA, DNM3, DBI, MICOS13, SOX10, PISD, AVP, MRPL17, PDSS2, ACAD9, TRAK2, BRINP3, PFDN4, TFDP2, PRKACA, ATCAY, COQ6, MRPS21, GLYATL3, TP53AIP1, HTATIP2, LTAP1, MRPL53, TAT, MRPL36, FXN, COQ8A, COQ10B, ALKBH7, DUT, ATP5MC1, ACSM2B, CCL27, CASP2, GATM, HSP90AA1, GFER, CPT1A, MTERF3, COQ2, SCO1, MAPK14, SMARCD3, ABL1, TIMM22, KLC2, SLC9B2, GLYATL1B, MRPS18A, AMACR, PXMP2, UBB, UQCC6, COX6B2, ACOT2, SLIT3, TMEM14B, CYP2D6, COA1, NDUFB5, MTX2, ETFA, MT-ND5, PLA2G4B, MRPL33, IDH3G, TH, AGXT, CHDH, MRPL57, DUSP18, MRPS22, NSUN4, PPOX, AKR1B10, TMEM71, WDR45, GLS, MACROD1, UQCR10, MPC2, TNRC18, TDRD7, GPN1, VCP, ABCB8, PPP2R2B, CASP3, SCCPDH, CYP11A1, CPS1, BNIP3L, HDHD3, RANBP2, NAIF1, OLFM4, DHRS13, CAMK2A, CHCHD2, PPP2CA, SLIRP, XRCC3, QDPR, THRSP, CLU, PIGBOS1, DNAJC30, ACOT11, GSK3B, CASP7, MICU2, MT-ND1, MYOC, ARG2, NDUFAF6, RGS2, OPRD1, NCSTN, PTCD1, BAG3, CPT1B, GLRX5, NAPG, ATG12, PPP1CC, GZMB, TMEM8B, ATP5MC3, DNM1L, BOK, CAT, DDX28, SYBU, MIEF1, PECR, DYNLT1, MIMS1, CHCHD3, XPNPEP3, TTN, MRM1, HTD2, ACSL1, TREM2, PNKD, PRSS35, ARIH2, GOT1, CYP11B1, PPP2R3C, KLK6, RNF144B, NOS1AP, PDHX, ENDOG, GYG1, STMP1, TOMM70, KYAT1, PGRMC1, GARS1, SLC27A3, MRPL18, MT-ND6, CPOX, TK2, ADCK1, ATP5F1E, MRPL27, BCKDHA, YBEY, ACAD8, DISC1, TXNIP, ATG14, PUSL1, CTNS, FIS1, STOX1, COX6A2, AGTR2, IFIT3, AGTR1, CSNK2A2, MCL1, TCHP, COQ3, CCK, CSKMT, ERAL1, MAPK3, MOBP, COX6C, NDUFB6, SDHD, COQ10A, LYRM4, COASY, CCAR2, ATP5PF, BCL2L13, IDH3B, SLC25A24, AGPAT5, COX18, LPIN1, TOMM5, ACP6, HSDL1, MTERF4, NIT1, LRRC10, FABP1, METAP1D, IL1B, SARS2, CASP8AP2, TMX2, FKBP8, MPG, ARF5, HIBCH, MAOB, LYRM7, MTFR1, MTARC1, TMEM11, SPART, CLPB, DHODH, MAPK9, BID, DHRS7B, HMGCL, CWC15, HK2, CALM3, NME3, NDUFA12, SIRT5, ABHD11, TFAP2C, KIFBP, CREBBP, RBFA, MTHFD1, SUOX, CAMKMT, ISCA2, NUDT2, RAB3A, PCBD2, FEZ1, AHCYL1, STPG1, PRMT6, MTRF1, TCL1A, RPUSD4, USP46, DHFR2, NDUFA3, MRPL58, PSMD10, GLUL, NUBPL, RHOT2, BAG4, MXD1, TLE6, FASTKD3, RNF122, IFIH1, NGDN, EHHADH, UXT, ATP5MF, LYRM9, NAXE, HSPA9, MYH7, COQ8B, THNSL1, GADD45GIP1, NRP1, GK5, TFAP4, CNP, LETM2, BOLA1, ELAC2, IMMP1L, MRPL38, INF2, PAICS, APEX2, CAPN2, AURKAIP1, MRPL47, CCDC127, BECN1, SNCA, SIAH3, C19orf12, ACBD7, CYB5R3, NOL6, TOMM22, MICU3, NDUFV3, MAP2K2, C5orf63, NDUFS7, CYB5B, MAPK12, CKMT2, CASQ1, BTD, VASN, PYCARD, ASB9, SLC25A46, MRPS10, ELK1, PLA2G4A, MRPL44, RNF5, METTL5, MRS2, TSTD1, YRDC, NDUFAF2, BBC3, COX7A2, GATC, UQCRFS1, PTS, NIPSNAP1, ATG4D, TYMS, C8orf82, NMNAT3, FANCG, PRKAA2, CHPT1, HELZ2, ANKRD37, G0S2, PEMT, DMGDH, SARM1, MTCH1, CA5B, ADORA2A, IDE, MT-CO2, UCP1, TMPRSS2, CRTC1, ZNF217, CRTC3, GCLM, TRIM39, PI4KB, RAD51, MFN2, RAB32, STK11, ACSS2, DEPP1, HSP90AB1, CARS2, ALDH3A2, GABPB1, CIDEB, COX5B, NDUFAF7, DCXR, CASP9, CISD2, AP3B1, TOMM6, CGAS, NOCT, TBK1, EXD2, MAPK11, TFAM, ALDH1L2, SAMM50, ADPRS, CAMKK2, SDHAF3, CHKB, MPV17L2, PRELID3A, PLPBP, KYAT3, ATP7B, NRGN, CLIC1, POLG, ARG1, DTYMK, ERCC6L2, DBT, WDR81, ACSF3, PDP1, ALKBH1, SLC25A36, HIGD2B, STOM, PPP1R13B, MYG1, NBR1, ALDH1B1, PNPT1, OGT, SNAP23, BOLA3, CYP27A1, NDUFA8, GRAMD4, MRPS31, CREBZF, ME2, HAGH, CCDC51, NRF1, NDUFA6, MMADHC, CBR3, MRPL46, ABAT, TOMM7, PTPN11, CRTC2, HS1BP3, PARP9, ALKBH3, ARMCX2, COMT, SLC11A2, CYP1A1, PLEKHN1, MRPL43, SND1, ACSF2, KCNJ11, HSDL2, FTH1, MPC1, VDAC3, NDUFS8, MRPS14, ECI1, UBIAD1, MRPS24, NT5DC2, CDC25C, RPS3, NOX1, SGK1, ZNF205, SLC25A48, SDHA, OMA1, GHITM, NDUFB1, TMEM14A, ACAD11, PHYH, TRAF3, SLC25A52, AGPS, LRPPRC, TIMM10B, ATP5PB, PARS2, BAK1, CIBAR1, TICAM1, E2F1, FTMT, APOOL, TRMT2B, NIPSNAP3B, PYCR2, FGR, CYP24A1, AKR7A2, MT-ATP8, MRPS35, COX17, SARDH, HINT1, ANGEL2, ACADL, MDH1, DIMT1, IBA57, TPPP, COX7A2L, SERAC1, BCL2L1, IFIT2, HAUS3, TRIM31, TIMCC, USP15, FDXR, CHCHD7, COXFA4L2, PRKAG1, EXOG, FLAD1, SLC25A5, SUCLA2, SQSTM1, ENY2, CLIC4, UBE2D3, COX7A1, CLUH, ATP5MF-PTCD1, GLUD1, TMEM143, PRDX2, POU5F1B, NUDT6, COX16, SMIM20, UROS, MMAB, MRPL15, MRPS23, FAM124B, VWA8, MRPL40, GUF1, PRKAG2, ARAF, CMC1, MT-ND4L, BCL2L11, HGF, NGRN, DLD, PIF1, COX14, CKMT1A, ARMCX3, SLC8A3, UBL5, HLCS, CRYAB, PPP6C, WDR93, MSRB2, NMNAT2, SLC44A1, APH1A, TMEM135, CEBPZOS, MRPS2, VDAC2, BCAT2, MRPL30, UQCRC1, ABCA9, TXNRD2, SLC25A41, FOXO1, MIMS2, AMBRA1, DDX6, MT-ATP6, GUK1, PAK5, MRPS16, PDK3, RNASEH1, MYEF2, MTERF1, SUCLG2, COQ4, DNLZ, STARD13, SACS, TMEM126A, PFDN2, BPHL, ALB, MCCC2, SLC2A4, SLC25A21, TGS1, NDUFV2, GCKR, CMC2, SLC25A32, HSD3B1, MRPS27, DCAF8, MAPK1, PRKAB2, FASTKD5, EYA2, FASTKD1, ALDH4A1, APOO, SPRYD4, NDUFA13, CCN6, NOD2, QRSL1, MUL1, MAP1S, ACSM3, HEATR1, SDS, BLOC1S1, MARK2, HCLS1, NDUFB10, SYNJ2BP, MARCHF5, GABARAP, TRAP1, IARS2, MARK1, MTX3, SEPTIN4, PREPL, SLC8A1, AKR1B15, MTO1, NPEPPS, REEP1, LMAN1, GSR, C1QBP, AMT, MRPL35, NDUFAF5, GOLPH3, HSPA13, PNPLA4, CARD19, KARS1, CASP4, PANK2, GCSH, HAX1, ARRB2, STAP1, HIGD1C, CHPF, GK, TIGAR, SCP2, FLCN, P4HA1, CFAP410, COA4, ABCD2, ATG5, HDAC6, FATE1, TOP1MT, MRPL24, PPM1K, LIG1, SH3GLB1, C15orf62, FADS1, MRPS5, CREB3L4, MRPL16, RAB11FIP5, WDR26, ARL2, ATP5PO, ADCK2, NDUFB11, UQCC3, MAIP1, PLSCR3, MRPS6, GLS2, AK4, CYB5A, DNAJA3, RMND1, TBL1XR1, KYNU, PABPC5, CASP1, RDH13, UQCRC2, ACSS1, MTG1, IQCN, RIPK1, NUDT19, ESRRA, EPAS1, ACSM6, MX1, ACSL4, PDE12, TMEM65, DHX30, MFN1, BAX, PRKCA, POU5F1, PINK1, FEN1, YWHAH, SELENOO, MIGA2, YKT6, COX15, HADH, TTC19, NDUFA11, NDFIP2, LETMD1, MRPL22, ACO1, DDHD1, ZDHHC6, HARS2, PGAM5, SLC25A2, ECHS1, CDK5, OXR1, LOC102724023, CABS1, TRMT1, PC, AKT3, BNIP1, HSD17B4, MGST3, IRF3, ARMCX1, POLQ, USP36, MOCS1, ARSB, ATP5IF1, FASTKD2, FUNDC1, PTGR3, DYNLL1, SP1, ACSL6, FECH, RXRA, MTIF3, ACE2, METTL4, PCK1, MRPS11, GTPBP8, SFXN3, DLST, SLC44A2, NDUFB3, ATP5MG, AK2, MGARP, USP30, SDHB, ZFYVE1, COXFA4, SPHKAP, PITRM1, GK2, ABCD3, MRPS30, MCUB, OCIAD1, STX17, PLA2G4C, CYRIB, AKT1, ATP5F1C, MRPS34, DECR1, MLXIP, DAP3, CBR4, SOD2, XAF1, CPT2, BCL2L10, CYP1B1, NUDT1, CYC1, NDUFAF4, HSPA1A, PTGES2, DNAJC11, CISD3, PTRH2, CISD1, TOMM40, NCOA1, RECQL4, PDP2, MSTO1, KMO, SLC25A33, AGBL4, TYMP, YWHAG, PRELID1, CHCHD10, KAT2A, KRAS, KCNJ8, ADSS2, ATF2, COX19, C11orf65, PI4K2A, PDSS1, RHOU, STAR, TIMM23, NLN, AIFM1, TUSC3, TUSC2, MYL10, RB1, SDHAF1, PPP3R1, PLN, ATG3, HSD3B2, FASN, ATPAF1, NDUFC2, PRELID3B, BLID, FOXRED1, PM20D1, LEPROT, SPAST, ABCE1, PPP3CC, LACTB, HMGA1, RAB24, COX11, ACOT12, THEM5, ACAA1, NT5DC3, CTSL, MTFR2, DELE1, P2RY1, LDHB, MRPS33, HEBP2, ARMS2, DAOA, HSPD1, C14orf119, ATG9A, NDUFC2-KCTD14, PPM1E, UBE2L3, TOMM20L, SLC25A16, PIN1, OPTN, COX8A, NGB, LAP3, CARM1, BCO2, MICALL2, CAVIN1, MRPL50, ATG9B, DGUOK, ECH1, PDHA1, ECSIT, TIMM17A, GABARAPL1, PPRC1, TARDBP, CROT, TRMT10C, PAM16, ATPSCKMT, BAG5, SLC25A45, NCOR1, TXN2, GIT1, ATAD3C, S1PR4, HINT2, ACCS, MRPL23, KIF1B, FPGS, HIP1R, NDUFB7, PPM1B, AQP8, TMEM126B, MID1IP1, NECTIN2, MRPL34, OSBPL1A, TDRKH, HK1, HOGA1, WARS2, NLRX1, SAE1, BCKDK, NIPSNAP2, SPATA18, IL6, NDUFS6, MRPL1, ATP5MGL, DMPK, CFAP91, RCC1L, TRAK1, RARS2, FARS2, ELK3, CKMT1B, PTEN, FH, DNAJC15, GLYCTK, NDUFAF8, NUDT13, CAMK4, RHOT1, SDR39U1, TFDP1, VAMP1, UNG, GRPEL1, NEFL, TRMT10A, ISOC2, HTRA2, SLC25A27, DGAT2, UBA1, DCPS, PTCD2, SLC25A14, NIPSNAP3A, PDZD8, NTHL1, STARD3, GPS2, HUWE1, CHCHD5, MED1, SIRT7, MICU1, OTC, DCN, UQCRB, DHRS4, MRPL55, STOML2, CRY1, IFI27L1, DCAKD, KDR, COA6, VAT1, OAT, LGALS3, MRPL28, MRPL13, NFU1, FZD5, SLC25A35, MCCC1, GSTP1, HRK, BCAT1, PPP1R15A, MEF2A, SLC25A15, SYNE2, TIMM29, ETFB, ACOT7, CDC37, GTF3C4, AK3, COL7A1, TIMMDC1, POLRMT, SLC25A23, STARD7, GDAP1, ECHDC2, TACO1, RUMY1, FKBP4, FLVCR1, OXA1L, PDCD5, YWHAE, CHD9, RAB38, ABHD6, TUFM, EPHA4, ATG2B, ACAT1, PPTC7, ACTR10, TSFM, ADCK5, GFM1, MUTYH, DLGAP5, ANTKMT, SLC25A31, HPDL, MTLN, HIF3A, CALM1, AGPAT4, DNAJC5, CREB1, NAXD, MT-ND3, ADCY10, MYO19, MCEE, SLC25A43, FUS, BAP1, MRPL48, MAOA, ZDHHC8, RMDN2, NAGS, RNF185, MLLT11, COMTD1, SMIM8, TRMU, TRUB2, CERT1, DNAJC28, NOX4, GPER1, FAM185A, PARP1, PYCR1, SLC30A9, NR1D1, TIMM10, SLC25A38, BBOX1, NR3C1, SNAP29, BRI3BP, NSUN3, NTSR1, PET100, UBL4B, GLRX2, GABPA, ANK2, MOAP1, GPX4, MTHFS, SLC25A30, ATP5F1B, MAP1LC3B, PDPR, HSPA5, MAP1LC3C, FMC1, ALAS2, PERP, MTRF1L, PRXL2A, ATP23, NDUFS5, IRF7, ARL6IP5, PEX5, DNMT1, CIAPIN1, NDUFS3, SFXN2, SLC25A3, PLGRKT, PDHB, TNFSF10, RFK, PARL, PRDX3, VPS13C, MACC1, CA5A, IGF1, TLR3, NSUN2, SLC25A22, GNPAT, AARS1, COX6A1, MRPL4, PRDX6, IDH2, TFRC, CASP8, TERT, SHARPIN, NNT, MTOR, SLC25A28, APEX1, FDX1, NCOA2, HSCB, TRAF3IP3, SPR, PNKP, ACOT1, CEBPA, ABHD10, MAP1LC3A, H6PD, ABCD1, ECI2, RSAD2, FBXW7, DUS2, PRKAA1, AZIN2, CMPK2, VPS13D, QTRT2, TMEM186, GSTK1, CYBB, ARMC1, GCAT, MPV17L, PRKCE, AFG3L2, G6PD, ACSM1, HDHD5, SIRT2, PDHA2, PYURF, FAHD1, BHLHA15, PPP3CA, TNFRSF1A, BDH1, MRPL21, DGLUCY, PPARA, FDX2, MAVS, AUH, ATP5MJ, AARS2, PLAUR, PHB2, NME1, TIMM9, NDUFB9, CEP89, CTTN, SLC3A1, IRGM, NME4, SESN2, HPS4, TMEM14C, MRPS9, ACACA, SLC34A1, NARS2, CYCS, POLB, SLC25A40, AIM2, PLA2G6, GABARAPL2, MRPL32, PPIF, HMGN5, RTL10, LYRM2, DMAC2, PPA2, PARG, PDE2A, PNPLA8, GSTZ1, MECR, GNE, MT-CYB, MTFMT, HSPE1, AK9, TIMM21, FAHD2A, MRPS18B, SFN, PICK1, CRAT, ASS1, C15orf61, SDHAF4, SLC25A44, TP73, TMLHE, GTPBP3, IFI27, NOS1, GATD3, GLUD2, CDK5RAP1, ACSL3, MIGA1, ATG13, NEB, SNPH, TRUB1, MMP2, ARL2BP, BCL2L2, MRPS26, DDX1, PHYKPL, RPS6KA6, TRAF6, UQCC1, TEX10, PRKCD, SLC25A10, LACTB2, IDH1, SUGCT, SLC25A18, DNAJC19, FBXO7, BRAT1, CHCHD4, PSEN2, TRNT1, SIRT1, TIMM17B, REXO2, AMMECR1, MFF, PYROXD2, ALDH6A1, DIABLO, MRPL45, EARS2, PTPMT1, HARS1, GLDC, MRPL19, HSD17B10, VHL, MCAT, MLYCD, TAMM41, MCU, PTRH1, PTCD3, COX4I2, YWHAQ, RNF186, TMEM102, ACADM, MRPL3, PRDX4, ARMCX6, SLC25A19, ANXA6, LIAS, MRPS28, FOXO3, TRIM14, ACOD1, SLC25A1, HCFC1, SLC25A13, HSD17B12, ACBD6, RB1CC1, COA5, DDIT4, MTM1, IKBKE, RACK1, THEM4, ALDH1L1, COX5A, MRM2, PPP2R1A, COX8C, TMBIM6, ERN1, AGK, SPATA20, LARS2, IREB2, COQ5, NDUFS1, MRPL37, SERHL2, MRPL2, MYCBP, LIPF, MMP9, DDX21, SOD1, MICOS10, EFHD1, HIVEP1, PTPN1, SCO2, PAGE4, WDR45B, NDUFB8, PGS1, THOP1, ACSM2A, NAMPT, CCM2, NEU4, COA8, PRKAG3, GTPBP6, SLC25A26, MSRB3, ABHD8, ACAD10, ECHDC1, MRPL49, MTFP1, MRPL51, SFXN5, GNRH1, OXLD1, PNPO, COA7, SLC27A1, ACSS3, MRPS7, LDHD, NCOA6, RAB5IF, UCP3, ELAVL1, SHC1, OGDHL, HIBADH, ACOT9, C10orf88, GPD2, GOT2, CS, BSG, VDAC1, BCAP31, MT-ND2, SLC25A4, NDUFA9, GRPEL2, ATP7A, ECHDC3, HMGCS2, MRPL11, ASPNAT, MSRA, DNAJA1, CHCHD1, IFI6, STAT2, TIMM8B, POLR1G, TXNRD3, AGXT2, VPS13A, IDI1, NACC2, MTHFD2, UBE2J2, PPARGC1B, TRIAP1, UQCR11, POLG2, MTHFD2L, IVD, TIMM13, RAB11FIP3, MRPL10, NFS1, PRORP, AKT2, GPAM, ABCB6, ALDH9A1, MCUR1, LRRK2, MMUT, OXCT1, MCRIP2, PCCB, OAS1, TXNRD1, GFM2, RNF31, MTCH2, CAV3, COX7B, DDHD2, OPA1, MTUS1, FZD9, DND1, TP63, CYP27B1, SLC25A42, SLC25A6, FDPS, NIT2, OXCT2, MT-CO3, UBA52, PKM, MAP1B, BMF, MPV17, TMEM70, LETM1, SLC25A34, NLRP5, GGCT, PPARGC1A, ESR2, SRI, SPATA7, PSMB4, GJA1, SLC25A37, IMMP2L, TSC2, MTG2, WDR35, MT-ND4, TARS2, SP140, MTIF2, AFG1L, TIMM44, HIGD1B, DARS2, SLC35F6, FASTKD4, ISCA1, LDHAL6B, HADHA, NDUFB2, AGTPBP1, RMDN3, POLDIP2, CAPN10, TOMM20, CAV2, PLA2G2A, DHRS1, BCKDHB, HTT, RRM2B, GLYAT, DHTKD1, L2HGDH, LONP1, RDH14, NUDT5, LIPT2, SPG7, HK3, MRPL52, GPT2, SMCP, RPS27A, NRDC, LYRM1, TRMT5, SOX4, ACE, MTARC2, HAO2, ABCB7, MEF2C, BNIP3, DHX36, FAM110B, NDUFC1, CYP27C1, ACSL5, ASAH2, SPIRE1, SSBP1, OXSM, HAP1, ALAS1, MIX23, NOL7, ZBTB6, YJEFN3, MTRES1, DNA2, SFXN4, PACS2, HSPA1B, SH3BP5, CRYZ, AKAP8, RAD51C, DEGS1, ACADSB, MMP1, ALDH5A1, BIK, MT-CO1, ERBB4, CYB5R1, MRPL14, NFKB2, CAPN1, C6orf136, PDK2, PRKN, FKBP10, PLIN5, EPHX2, ACSM4, SPATA19, ACACB, MEF2D, TOMM40L, CIDEA, ATPAF2, YWHAZ, SLC25A53, LIPT1, ATG7, ABCG2, GPAA1, NDUFA2, MPC1L, ME3, MRPS12, NOL3, AFG2A, MDH2, ISCU, LYN, BCL2, ATAD3B, ABCF2, TWNK, BCS1L, TCAIM, SLC9A1, DOK7, RAP1GDS1, SPNS1, CRLS1, ABHD5, THG1L, SLC22A4, DCTPP1, D2HGDH, CHCHD6, SLC25A39, HIGD1A, TMEM177, TFB1M, ADHFE1, GPX1, PET117, NDUFA1, MRPL20, SURF1, FAM162A, GPAT2, NDUFS2, CYP2E1, MRM3, RSAD1, ILF3, VPS35, SDHAF2, MALSU1, NUDT9, RMDN1, MAN2A1, NDUFAF1, CCDC90B, PMPCB, ZMIZ2, SUCLG1, DCK, ARGLU1, FHIT, STING1, FNIP1, OCIAD2, C9orf72, CDS2, RNASEL, ETNPPL, NUDT8, KANK2, MRPS18C, JARID2, GLOD4, MAP1LC3B2, PDK1, COX10, CYBA, GIMAP8, ATAD3A, ARMC10, PXMP4, MAPK8IP1, OSGEPL1, PHB1, QTRT1, DNM1, SLC25A47, ATP5F1D, PDF, ACO2, SIRT4, CLYBL, CLPX, GRSF1, ADAP2, AKAP1, UBC, RPS6KB1, COA3, SUPV3L1, FASTK, ETFRF1, MYH14, CYP2U1, ALDH2, TIMM8A, HCCS, PMPCA, ETHE1, MRPL39, NMT1, YWHAB, BLOC1S2, BAD, MRPL42, HADHB, MIEF2, PID1, NFKB1, GBA1, DAO, STYXL1, MRPL9, OGG1, ATP2A1, CLN8, GTPBP10, NDUFA10, STXBP1, CCNB1, PSEN1, MAPT, UQCRH, NME6, ACAT2, GATB, PIP5KL1, HYKK, NENF, MTPAP, COQ9, CDK1, TIMM23B, ALDH18A1, SLC4A5, NR4A1, RELA, SLC22A5, MIPEP, CASP14, NDUFA5, NDUFB4, TMEM205, ABHD4, COX4I1, METTL8, UQCC2, ACBD3, RNF41, CXADR, PDPN, TST, OGDH, HINT3, MRPS15, LRRC59, PINX1, TP53, NIF3L1, C2orf69, TFB2M, SLC25A20, SDSL, RAB40AL, TIMM50, ETFBKMT, PRIMPOL, ULK1, NDUFA7, TBL1X, MARS2, MPST, SMURF1, AGMAT, LRRK1, DNAJC4, MTERF2, NDUFAB1, HIGD2A, AIFM2, COX20, JTB, PERM1, SNN, UQCRQ, MX2, HDAC3, TOP3A, ATP13A2, DUSP21, RNASET2, PLD6, MGME1, FIBP, ATAD1, MTX1, ACSBG2, NME2, RAC2, ABCG1, MISO1, SLC19A3, SECISBP2, QARS1, RAF1, TSPOAP1, PRKAB1, IMMT, ABLIM3, NOC3L, DMAC1, PUS1, IFI27L2, SFXN1, PRELID2, UQCRHL, ACOT13, MAPK8, YARS2, TEFM, RAB29, PEX11B, DMAC2L, CPNE3, TRMT10B, ATP5MC2, RPUSD3, MGST1, CEND1, COX6B1, RHBDD1, CNR1, SLC25A11, TP53BP2, SMDT1, ATG2A, NDUFV1, MRRF, PPP2CB, LIG3, AADAT, DNM2, MRPS17, VARS2, ADH5, TGM2, FYN, NOA1, SLC25A29, METTL15, ACAA2, SQOR, HIF1A, PDK4, SREBF2, PARK7, COQ7, CAPRIN2, METTL17, COX7B2, BDNF, DHFR, WIPI1, MTFR1L, DDIT3, SDHC
Column: 41598_2025_85537_MOESM1_ESM.xlsx-Table_S1-Mitochondrial-related_genes_n_2030

Genes (433): TIMCC, HKDC1, BIK, SARS2, NOD2, PKM, SPART, GOT1, CDC25C, NDUFB11, PYCARD, MEF2A, NME1, JUN, CYP27B1, TIMM23, NR4A1, IFI27, MYH7, UQCRC1, SLC25A2, LRRK2, DBI, MTG1, NDUFS5, SLC25A35, PRKN, GLDC, PDK4, SLC25A33, SP140, COX7A1, TGM2, ACSS3, ATP13A2, PDK2, MRPL2, VDAC1, IKBKE, PRDX2, KANK2, G6PD, AURKAIP1, CPT1B, TMEM102, HSPA1L, ATP5MF, DGAT2, HJURP, HINT2, FLAD1, NUDT5, MTARC1, FGR, PET117, PLA2G4F, HSD3B2, KCNJ8, BCL2A1, BCO2, PDK1, PRKCD, PM20D1, AKT3, KCNJ11, MYO19, RAD51, FAM124B, MAPK10, ABCB6, FEZ1, PDF, MTHFD1L, ATP5MJ, TSPOAP1, PCCB, YARS2, TIMM13, CLU, TIMM8B, SOX10, TPPP, PRSS35, ANTKMT, DCXR, TXNIP, DHFR2, MEF2D, TMPRSS2, SLC25A5, MRPS12, MAP1B, KMO, PPM1K, EFHD1, GPT2, DHTKD1, AIM2, ANK2, ALDH1B1, SPHKAP, PET100, NMNAT3, BNIP3, COX8A, IFI27L2, UCP2, TSTD1, MYH14, IAPP, HLCS, NT5DC3, DNMT1, EYA2, CYP1A1, MAOB, ATAD3A, UBL4B, RECQL4, EPAS1, ACOD1, RGS2, SLC25A39, SGK1, ATP5ME, CYRIB, NDUFA13, ATP5MK, FZD9, HDHD3, ALDH18A1, NOCT, TBL1X, BHLHA15, FASN, PUS1, OSBPL1A, CXADR, MMP9, PNKD, COX5A, SH3BP5, KDR, DLGAP5, CYBA, NUDT8, DDIT4, NDUFS7, OXLD1, NDUFA11, BLOC1S1, ACSM5, MYG1, C15orf62, ROMO1, MX1, PARP1, GSR, POLR1G, ACACB, DARS2, SDS, SLC25A52, MYOM2, NRP1, MRPL14, PLAUR, PDSS1, CTSK, NEB, BDH1, MGARP, CAMK2A, AASS, SDSL, MRPS34, PRKCA, LIG1, DHRS13, MACC1, AGMAT, ENDOG, GIMAP8, ANXA6, NDUFB9, HGF, TMEM8B, CAMKMT, SLC34A1, IRF7, HSD17B10, BCAT1, NT5DC2, CKMT1A, NDUFB8, TYMP, REEP1, CYP11A1, GPX1, GABPA, STOM, UQCR10, MCRIP2, LRRC59, MMP1, IDH2, GLYATL1, TFRC, P2RY12, HMGA1, CDK1, SLC25A15, SLIT3, BRI3BP, NDUFS6, SCO2, PERP, AGXT, IDH1, SDHA, NUDT1, ABCG1, CYP1B1, SFN, PYCR1, AIFM3, SLC25A13, NIPSNAP3B, TYMS, TOMM5, GABARAPL1, HCLS1, ARMCX1, IL6, MRPL12, NIPSNAP1, BAK1, CYP2D7, MICU3, HAP1, PPIF, AMMECR1, FZD5, CAV2, SPATA19, SLC22A4, PNPO, PIF1, ABCG2, ABLIM3, NR1D1, JTB, CNR1, CCR7, APOO, CHCHD10, AIFM1, SREBF1, DNA2, MTHFD2, CLIC4, SLIRP, PRELID1, GLYCTK, DHFR, COX6B1, UQCC3, NDUFA2, TP63, HK2, ELK3, GGCT, PAGE4, POLQ, THOP1, NDRG4, NME2, COX6B2, SORD, BOLA3, CYP2D6, CHPT1, MAOA, IFI6, SNPH, LEPROT, PRODH, PID1, TERT, H6PD, MTFR2, ASPNAT, ATP2A1, AGTR1, RPS6KA6, MRPL13, GABARAP, SLC25A25, MGST1, OPRD1, FDX2, PABPC5, NLRP5, LYPLAL1, SLC25A10, P2RY1, MEF2C, GLYATL3, SLC9B2, STAR, HK3, FMC1, FTH1, COMTD1, MCCD1, SLC2A1, ALB, MCCC2, COXFA4L2, PLEKHN1, NACC2, PDE2A, PLA2G4C, SLC19A3, OGDHL, TOMM40, FAM110B, DMGDH, OLFM4, GLYATL2, TIMM10, AIFM2, FATE1, CREB3L4, CDK5, GPX4, HSPE1, FYN, MGME1, SHMT2, KYNU, SIRT7, NR3C1, ACOT7, ABHD11, SNCA, PGR, SLC25A27, NDUFS8, PGAM5, GLYATL1B, FDPS, SLC2A4, CYP2U1, ATG4D, ALAS1, PUSL1, COXFA4L3, MPV17L, FLVCR1, TDRKH, RMDN2, STARD13, RAB11FIP5, TMEM205, NDUFA3, AKR1B15, ATP7B, STXBP1, OAS1, PLA2G2A, ACBD7, SLC25A48, PDPN, MTFP1, PTPMT1, CASP14, ABCA9, HIP1R, RNF186, HIGD1B, HMGCS2, COX5B, RUMY1, UQCRQ, PCK2, CCNB1, ADHFE1, ADCK5, DCN, BDNF, ABCD2, DMPK, PLN, MRPL15, EPHX2, TLE6, AQP8, SLC8A1, FOXO1, ETHE1, GCAT, NOS1AP, RAB5IF, FEN1, BCL2L2, MPV17L2, ECHS1, NDUFA9, COX6A1, DEPP1, SLC3A1, PPP2R2B, CKMT1B, PXMP2, HTATIP2, COA6, MRPL47, OTC, SLC25A22, CAVIN1, FANCG, E2F1, GSTP1, PFDN2, MRPS15, MSRB3, BCL2, AKR1B10, MRPL55, OCIAD2, NTSR1, DTYMK
Column: 41598_2025_85537_MOESM1_ESM.xlsx-Table_S3-DEMRGs_between_normal_and_UCEC_sample_groups_in_TCGA_cohort_n_442

Genes (89): MTARC1, MACC1, CPT1B, PDK1, UBL4B, BAK1, GOT1, PDPN, GPX4, RNF186, OCIAD2, SLC34A1, NDUFA13, THOP1, FZD9, MTFP1, NDRG4, NDUFA11, PLA2G4F, TDRKH, E2F1, DGAT2, CKMT1A, PID1, PLA2G2A, PYCARD, NTSR1, ATP13A2, HIP1R, MTFR2, CREB3L4, MRPL15, CDK1, NT5DC2, FMC1, FEZ1, NDUFS7, MPV17L, SPATA19, ACBD7, EYA2, IL6, BLOC1S1, PTPMT1, MMP1, ASPNAT, IFI6, NLRP5, ABHD11, MTHFD2, HDHD3, ABCG1, CYRIB, OAS1, DNA2, PDSS1, FAM110B, NDUFA2, GLDC, STXBP1, MRPL47, SNCA, RUMY1, ACACB, POLQ, MRPL13, CASP14, RMDN2, CYBA, COX7A1, PRKN, ATG4D, SLC25A35, MCCD1, PET100, MRPS12, NR3C1, NIPSNAP1, NOD2, CDC25C, NDUFB8, DLGAP5, HJURP, PPP2R2B, RAB11FIP5, TOMM40, ENDOG, FATE1, OLFM4
Column: 41598_2025_85537_MOESM1_ESM.xlsx-Table_S5-DEMRGs_associated_with_OS_by_univariate_Cox_regression_analysis_n_89

Paper: PMC11717914
